Source: Rummagene, which extracts columns of genes from supplementary tables. Genes are given as human symbols even where the study used another organism, and not in the table's order.

Genes (2449): AAAS, AACS, AARS1, ABCA12, ABCA3, ABCC11, ABCC2, ABCC4, ABHD10, ABHD16A, ABHD5, ABITRAM, ABLIM3, ABRACL, ABRAXAS2, ABTB2, ABTB3, ACACB, ACBD3, ACBD7, ACER2, ACER3, ACO2, ACOT1, ACOT4, ACOT8, ACP2, ACTA1, ACTN4, ACTR1A, ACTR3C, ACVR1B, ADA, ADAM15, ADAM8, ADAMTSL3, ADAMTSL4, ADCK2, ADCY10, ADCY3, ADD3, ADGRE5, ADGRG2, ADGRG3, ADGRL2, ADH5, ADI1, ADIPOR1, ADK, ADPRM, ADRA2C, AFAP1L1, AFAP1L2, AFF3, AFTPH, AGAP1, AGBL2, AGGF1, AGO3, AGPAT3, AGPAT4, AGR2, AHCY, AHNAK, AHRR, AHSA1, AK7, AK9, AKAP10, AKAP5, AKAP8, AKAP8L, ALDH1A3, ALDH6A1, ALDH7A1, ALDOA, ALG1, ALG6, ALKBH5, ALKBH7, ALOX15, ALPL, ALPP, AMBP, AMER1, AMFR, AMMECR1, AMOT, AMOTL1, AMOTL2, ANAPC2, ANAPC5, ANG, ANKAR, ANKLE1, ANKMY2, ANKRD12, ANKRD2, ANKRD22, ANKRD26, ANKRD37, ANKRD44, ANKRD49, ANKRD50, ANKRD61, ANLN, ANO7, ANP32E, ANPEP, ANTKMT, ANTXR1, ANTXR2, ANXA3, ANXA4, ANXA6, ANXA7, AP1M1, AP3B1, AP4S1, AP5Z1, APAF1, APH1B, API5, APOE, APTX, AQP1, AQP3, AQR, ARAP1, ARC, ARCN1, AREG, ARF6, ARFGEF2, ARHGAP21, ARHGAP22, ARHGAP23, ARHGAP27, ARHGAP35, ARHGAP8, ARHGAP9, ARHGEF16, ARHGEF9, ARID4A, ARK2N, ARL17A, ARL4A, ARL6IP4, ARLN, ARMC1, ARMC5, ARMC8, ARMCX2, ARNT2, ARPC5, ARRB1, ARRDC3, ARSB, ARSH, ASB3, ASCC3, ASCL1, ASIC1, ASMT, ATAD3C, ATAT1, ATF7, ATF7IP, ATG4A, ATG7, ATG9A, ATMIN, ATOSA, ATOX1, ATP10B, ATP13A2, ATP13A4, ATP1A1, ATP1B3, ATP5MF, ATP6V0A2, ATP6V0E2, ATP6V1B2, ATP6V1E2, ATP6V1H, ATP8B1, ATRN, ATXN3, AUNIP, AURKB, AVEN, AZIN2, B3GALT6, B3GAT1, B3GLCT, B3GNT4, B4GALT3, B4GALT6, BACE2, BAG5, BAIAP3, BARX2, BAZ2A, BBC3, BBOF1, BBS12, BBS4, BBS9, BCAP29, BCAT2, BCCIP, BCDIN3D, BCKDHB, BCL11B, BCL2L12, BCL6, BCL7A, BCL9L, BCO2, BEAN1, BEX3, BFSP1, BGLAP, BICRA, BICRAL, BIRC5, BIRC6, BLCAP, BLNK, BLOC1S3, BLOC1S4, BLTP3A, BMERB1, BMF, BMPER, BMPR2, BNIP1, BOD1, BORCS7, BRCA1, BRD3, BRD8, BRIP1, BRMS1L, BRSK2, BTBD10, BTBD6, BTBD9, BTD, BTF3, BTF3L4, BTN3A2, BYSL, C15orf40, C16orf46, C19orf12, C19orf25, C1orf115, C1orf159, C1orf162, C1orf174, C1orf50, C20orf203, C20orf204, C21orf58, C2CD2L, C2CD3, C2orf72, C3orf62, C3orf80, C4orf36, C5, C5AR2, C6orf141, C6orf163, C6orf62, C8orf76, C9orf85, CA12, CA5B, CABP7, CACNA1I, CACNB4, CACUL1, CAD, CADM2, CALCB, CALCOCO2, CALHM6, CALML5, CAMKK2, CAMSAP1, CAPN10, CAPN15, CAPN5, CAPNS1, CARD14, CASKIN1, CASP2, CASP3, CASP9, CAST, CASTOR1, CATSPERQ, CBFA2T2, CBLB, CBLN2, CBLN3, CC2D1A, CC2D2A, CCDC107, CCDC110, CCDC12, CCDC120, CCDC136, CCDC149, CCDC163, CCDC177, CCDC18, CCDC183, CCDC186, CCDC191, CCDC28B, CCDC30, CCDC57, CCDC71, CCDC71L, CCDC73, CCDC82, CCDC85A, CCDC85B, CCDC88A, CCDC91, CCNB2, CCNG2, CCNJL, CCNYL1, CCT3, CCT8, CD101, CD81, CDC20, CDC25B, CDC37, CDC42BPA, CDCA4, CDCA5, CDCP1, CDH23, CDH24, CDIPT, CDK11A, CDK14, CDK17, CDK5, CDKL3, CDKN2AIP, CDKN2D, CDPF1, CDSN, CEBPB, CEBPZ, CELF1, CELF2, CELF6, CENATAC, CENPQ, CENPW, CEP128, CEP131, CEP170B, CEP192, CEP290, CEP68, CERS4, CERS5, CETN2, CFAP119, CFAP157, CFAP184, CFAP300, CFAP90, CFAP96, CFAP97, CFL2, CFLAR, CHAD, CHCHD2, CHCHD7, CHMP4A, CHMP4B, CHORDC1, CHRD, CHRM3, CHRNA5, CHST1, CHST10, CHSY1, CHUK, CIAO3, CIMAP3, CIPC, CISD1, CKAP4, CKLF, CKS1B, CLCN4, CLDN11, CLDN7, CLDN9, CLDND2, CLEC3B, CLMB, CLN6, CLPSL2, CLSTN1, CLTC, CMIP, CMTM3, CMTM8, CMTR2, CNKSR1, CNN3, CNNM2, CNOT10, CNOT11, CNOT9, CNPPD1, CNTNAP3, CNTRL, COA7, COASY, COCH, COL15A1, COL18A1, COL20A1, COL4A1, COL4A3, COL6A3, COLGALT1, COMMD6, COMT, COPG1, COPS7A, COPS9, COQ5, CORO1A, COTL1, COX14, COX4I1, COX7B, COXFA4, COXFA4L2, CPLX1, CPLX4, CPNE3, CPQ, CPSF4, CPT1A, CPT1B, CRACR2A, CREBBP, CRELD1, CRELD2, CRIP2, CRLS1, CROCC, CRTC2, CRYM, CSAD, CSE1L, CSNK1G2, CSNK2A2, CSPG4, CST1, CST2, CSTA, CTBP1, CTBS, CTC1, CTDP1, CTDSP2, CTH, CTNNA2, CTNNAL1, CTNNB1, CTNND1, CTSA, CTSC, CTSD, CTSF, CTSV, CTTNBP2NL, CUEDC2, CUL2, CUL9, CXXC5, CYB561, CYB561A3, CYB5B, CYB5R2, CYB5R3, CYC1, CYLD, CYP1A2, CYP2B6, CYP2U1, CYP4B1, CYTH3, DAAM2, DAB2, DAP3, DAPK2, DAZAP1, DCAF12L2, DCAF16, DCAF4L1, DCAF5, DCAF8, DCTN6, DDI2, DDIT3, DDN, DDX11, DDX19B, DDX21, DDX23, DDX27, DDX39A, DDX42, DDX5, DDX55, DEF6, DEK, DENND11, DENND2A, DENND5B, DENND6A, DENND6B, DEPDC5, DEPP1, DERL2, DESI1, DGAT1, DGCR6, DGCR6L, DGKE, DHPS, DHRS1, DHRS7B, DHX15, DHX36, DIAPH1, DIP2C, DIS3, DKK2, DLD, DLG2, DLG3, DLL3, DLX3, DMRTA1, DMTF1, DMWD, DMXL2, DNAAF2, DNAAF4, DNAH1, DNAH10, DNAH12, DNAH14, DNAJC10, DNAJC22, DNAJC30, DNAL1, DNASE1, DNLZ, DNMBP, DOCK1, DOCK10, DOCK4, DOCK7, DOCK9, DPAGT1, DPF2, DPH3, DPH5, DPM3, DPY30, DPYD, DPYSL5, DRAP1, DRC4, DRD2, DSE, DTNA, DTWD1, DTWD2, DTX4, DUS4L, DUSP18, DUSP19, DUSP4, DYNC1H1, DYNC1I2, DYNC2H1, DYNC2I1, DYNLRB2, DYNLT3, E2F8, EAPP, EBNA1BP2, ECE2, ECH1, ECM1, ECPAS, EDC4, EFCAB3, EFCC1, EFNA2, EFNA3, EFNB1, EFNB3, EFR3A, EFR3B, EFTUD2, EGF, EGFLAM, EGLN3, EGR1, EHBP1L1, EHF, EIF2A, EIF2AK2, EIF2B3, EIF2S3, EIF3E, EIF3I, EIF4G3, EIF5A, ELAC1, ELAPOR2, ELAVL1, ELAVL2, ELF1, ELF3, ELK1, ELL3, ELMO1, ELMOD3, ELOVL4, EMB, ENDOV, ENKD1, ENO1, ENOPH1, ENOX1, ENPP1, ENSA, ENTPD8, EPB41L1, EPHA4, EPN2, EPN3, ERG28, ERH, ERICH5, ERLIN2, ERMAP, ERO1A, ERP27, ERP29, ERV3-1, ESRRG, ETFDH, ETHE1, EXO5, EXOC8, EXOSC8, EZH1, F11R, F3, F5, F8, FAAH, FAF1, FAF2, FAH, FAIM2, FAM111B, FAM117B, FAM120B, FAM135A, FAM13B, FAM156A, FAM169A, FAM171A2, FAM174A, FAM174C, FAM209A, FAM20C, FAM216A, FAM219A, FAM222B, FAM50B, FAM76A, FAM78B, FAM81A, FAM86B1, FAM8A1, FAM90A1, FANCB, FANCM, FANK1, FARP2, FAXC, FBF1, FBH1, FBRSL1, FBXL14, FBXL16, FBXL19, FBXL2, FBXL22, FBXO15, FBXO30, FBXO33, FBXO46, FBXW2, FBXW7, FCRLB, FDFT1, FEM1B, FERMT2, FEZF1, FGD1, FGF12, FGFR1OP2, FGFRL1, FHAD1, FICD, FKBP15, FKTN, FLII, FLNB, FLT3, FMN1, FMNL3, FMR1, FN1, FNDC7, FNIP2, FOCAD, FOLH1, FOLR3, FOXD3, FOXJ2, FOXP4, FPGT, FRAT2, FRMD6, FRMPD3, FRRS1, FTH1, FTL, FTO, FUBP3, FUCA2, FUNDC1, FUS, FUT1, FUT2, FUT8, FUZ, FXYD6, FYB2, FZD4, FZR1, G3BP1, GAB2, GABRD, GABRG3, GABRR2, GAL, GALNS, GALNT12, GALNT16, GALNT4, GAN, GANAB, GAPDH, GAREM2, GARRE1, GAS2L1, GAS6, GASK1A, GBA2, GCC1, GCGR, GCLM, GCNT2, GDAP2, GDF15, GDF6, GDF9, GFER, GFPT1, GGA3, GIT2, GJB2, GK5, GKAP1, GLG1, GLI3, GLIPR1, GLIPR2, GLIS3, GLRX5, GLUD1, GM2A, GMEB2, GMPR, GMPR2, GMPS, GNAI1, GNAL, GNB5, GNPAT, GPANK1, GPAT3, GPAT4, GPATCH11, GPATCH8, GPI, GPKOW, GPN2, GPR135, GPR137C, GPR146, GPR155, GPR21, GPR35, GPR37, GPRASP1, GPRIN1, GPRIN3, GPT2, GRB2, GREB1L, GRHL3, GRIK5, GRK3, GRK4, GRM4, GSC, GSG1L, GSR, GSTA4, GSTM2, GTF2A2, GTF2F2, GTF2H1, GTF2H3, GTF2H5, GTF2IRD1, GTF3C5, GTPBP4, H1-2, H2AC15, H2AC17, H2BC21, H2BC26, H3C10, H3C12, H3C6, H4C5, HAPSTR1, HAT1, HAUS2, HAUS8, HAVCR2, HDAC11, HDAC6, HEATR5B, HECTD3, HELLS, HELQ, HEMK1, HERC1, HERC4, HERPUD1, HES2, HEXB, HEY2, HHIPL1, HIC2, HIF1AN, HINT3, HIPK1, HIRA, HIRIP3, HIVEP1, HIVEP2, HMCN1, HMGCR, HNRNPA0, HNRNPAB, HNRNPDL, HOMER2, HOOK3, HOXA10, HOXB6, HOXC10, HOXC11, HOXD1, HOXD8, HPD, HPS1, HPSE2, HS3ST5, HSBP1L1, HSD17B1, HSD17B11, HSD17B3, HSD17B7, HSD17B8, HSDL2, HSF2, HSF5, HSPA4, HSPA9, HSPG2, HSPH1, HTRA4, HYAL1, HYKK, HYLS1, ID3, IFIT1, IFITM2, IFNLR1, IFRD2, IFT140, IFT27, IFT56, IGDCC3, IGF1R, IGF2BP2, IGFL1, IGFLR1, IGHMBP2, IK, IKBIP, IKBKB, IL15, IL17RD, IL19, IL1RN, IL9R, ILKAP, IMMP1L, IMMT, IMPDH1, IMPDH2, INAFM2, INAVA, ING4, INKA2, INO80, INPP4B, INPP5D, INPP5K, INSYN2A, INTS11, INTS14, INTS9, IP6K1, IPO13, IPPK, IRAK4, IRF2BPL, IRF9, IRGQ, IRS2, IRX2, IRX5, ISG15, ITCH, ITGA2B, ITGA3, ITGA7, ITGAM, ITGB2, ITGB6, ITGB7, ITPKA, ITPR2, IYD, JAG1, JMJD6, JOSD2, JPH3, JUP, KARS1, KAT2B, KAT8, KATNA1, KATNAL1, KATNIP, KBTBD2, KBTBD3, KBTBD4, KCNA6, KCNB1, KCNC3, KCND1, KCND2, KCNJ11, KCNJ13, KCNK13, KCNK15, KCNK5, KCNV1, KCTD11, KCTD15, KCTD3, KCTD5, KDELR1, KDM2B, KDM4B, KDM4D, KDSR, KIAA0319L, KIAA1217, KIAA1549L, KIAA1586, KICS2, KIF14, KIF18B, KIF3B, KIF3C, KIF4A, KIF7, KIF9, KIFAP3, KIFC3, KLC3, KLF10, KLF2, KLF7, KLF8, KLHDC4, KLHL15, KLHL24, KLHL27, KLHL7, KLHL9, KLK10, KLKB1, KLLN, KMO, KMT5A, KPNA1, KREMEN2, KRT10, KRT16, KRT7, KRT83, KRTAP5-10, KRTAP5-7, KRTDAP, KSR2, L3MBTL3, LAMB1, LAMB4, LAMP2, LAMTOR4, LAP3, LARP1B, LARS1, LARS2, LDB3, LGALS4, LGI1, LGI2, LHFPL2, LHPP, LIFR, LMAN1, LMBRD2, LMF1, LMNA, LMNB2, LMTK2, LONRF1, LONRF2, LPAR6, LPCAT3, LRIF1, LRIG2, LRIG3, LRP12, LRP2, LRP3, LRP8, LRR1, LRRC14, LRRC17, LRRC20, LRRC23, LRRC26, LRRC27, LRRC3, LRRC32, LRRC37A3, LRRC37B, LRRC40, LRRC63, LRRFIP1, LRRK2, LRRN4CL, LSMEM1, LSS, LTA, LTB4R2, LTBP1, LTBP3, LTN1, LUZP2, LY6E, LY75, LYPD6, LYRM2, LYRM7, LZIC, LZTFL1, MAB21L4, MACF1, MACROD1, MACROH2A2, MAFB, MAGEE1, MAGOH, MAGOHB, MAK16, MANEAL, MANSC1, MAP1LC3B2, MAP2, MAP2K7, MAP3K3, MAP3K7, MAP3K8, MAP4K3, MAP7, MAPK1IP1L, MAPK6, MAPK8IP1, MAPK8IP2, MAPKAPK5, MAPRE1, MARK1, MARK3, MARS2, MAST2, MATN3, MBD2, MBOAT2, MBTPS2, MC1R, MCAT, MCMBP, MDGA2, MDH2, ME2, MECOM, MED14, MED16, MED27, MED6, MEGF8, MEI1, MEIS1, MELK, MELTF, MEP1B, METAP1D, METTL16, METTL25B, METTL26, METTL8, MEX3B, MFF, MFSD8, MGARP, MGAT4A, MGLL, MGST2, MICAL2, MICAL3, MID1, MIEF2, MIGA1, MIGA2, MINAR1, MIPOL1, MISO1, MKNK1, MKNK2, MKRN2, MLLT1, MLLT11, MMAB, MMP13, MMP28, MN1, MOCS3, MON1A, MORC4, MPG, MPHOSPH6, MPND, MPP3, MPP7, MPV17L, MRAP2, MRAS, MRC2, MRE11, MRGBP, MRM1, MROH1, MRPL1, MRPL2, MRPL28, MRPL36, MRPL47, MRPS11, MRPS18C, MRPS22, MRPS27, MRPS31, MRPS34, MRPS6, MRRF, MS4A7, MSL1, MSMB, MSRB1, MT1X, MTARC2, MTCH1, MTIF2, MTMR10, MTMR2, MTMR6, MTNAP1, MTRES1, MTRF1L, MTRR, MTSS2, MTX2, MUC16, MUC5B, MYBBP1A, MYBL2, MYBPC1, MYBPHL, MYC, MYH10, MYL12A, MYL12B, MYL6B, MYLK, MYO1E, MYO9A, MYOM1, MYPN, MYRIP, MZT2A, NAA10, NAA35, NAA50, NAB1, NABP1, NACC1, NACC2, NADK, NAE1, NAIP, NANP, NAP1L3, NAP1L5, NAPEPLD, NARS2, NAT14, NAV2, NAV3, NBPF11, NBPF14, NBPF15, NCAPD2, NCBP1, NCF4, NCKIPSD, NCOA3, NCOA5, NCOA6, NCOR1, NCSTN, NDST4, NDUFA13, NDUFA9, NDUFAF2, NDUFAF3, NDUFB11, NDUFB4, NDUFB5, NDUFB8, NDUFC2, NDUFS8, NEB, NECAB2, NECAB3, NECTIN1, NEDD8, NEK2, NEK8, NELFCD, NELFE, NEUROD2, NFASC, NFATC3, NFIB, NFKBID, NFS1, NFYC, NGDN, NGLY1, NHERF1, NHLH1, NHSL3, NICN1, NIPAL1, NIPSNAP3B, NKRF, NKTR, NKX6-1, NLK, NNT, NOC2L, NOL9, NOMO1, NOS3, NOTCH2, NOXO1, NPAS1, NPC1, NPIPA1, NPIPA5, NPNT, NPR1, NPTXR, NR4A1, NRBF2, NRDE2, NREP, NSMCE2, NSMF, NSRP1, NSUN6, NSUN7, NT5DC1, NT5DC3, NT5E, NTN1, NTN4, NTSR1, NUB1, NUDT16, NUDT16L1, NUDT18, NUFIP2, NUP153, NUP214, NUP93, NWD1, NXNL2, NXPH3, OAS3, OBI1, OCEL1, OCIAD1, OCRL, ODAPH, OGFOD2, OPLAH, OR10J1, OR2B6, OSBPL5, OSGIN2, OTOGL, OTUD6B, OTX1, P2RY11, P2RY2, P4HB, PACSIN2, PACSIN3, PADI1, PAFAH1B2, PAFAH2, PAICS, PALD1, PALM, PANK1, PAOX, PAPOLG, PAPPA2, PAPSS1, PAQR3, PARD3B, PARD6G, PARG, PARP14, PARPBP, PARVA, PAXBP1, PBX1, PBXIP1, PC, PCBP1, PCBP2, PCBP3, PCCB, PCDH11X, PCDH7, PCDHA5, PCDHA7, PCDHB10, PCDHB14, PCGF2, PCID2, PCMT1, PCNP, PCNX2, PCNX3, PCOLCE2, PCYOX1, PCYT1A, PDCD4, PDE4D, PDE8B, PDHB, PDIA5, PDK2, PDLIM4, PDRG1, PDS5B, PDX1, PDZRN3, PELP1, PERP, PEX1, PEX16, PEX26, PEX5, PFAS, PFKP, PGAM5, PGBD1, PGBD2, PGK1, PGP, PGS1, PHF3, PHKA1, PHLDB1, PHOSPHO1, PHOSPHO2, PHPT1, PI4KB, PIAS1, PICK1, PIERCE1, PIERCE2, PIF1, PIGB, PIGC, PIGP, PIGU, PIK3C2A, PIK3C2G, PIK3C3, PILRA, PIM3, PIP, PIP4K2A, PIP5K1C, PITX2, PIWIL2, PJA2, PJVK, PKD1, PKN2, PKP1, PLA2G4A, PLA2R1, PLAA, PLAT, PLBD1, PLCD1, PLCG2, PLEKHA2, PLEKHG4, PLEKHG5, PLEKHH3, PLIN1, PLIN2, PLOD2, PLOD3, PLP2, PLPBP, PLPP3, PLPP4, PLPP5, PLPP6, PLPPR2, PLRG1, PMAIP1, PMF1, PNKD, PNMT, PNRC1, POC5, PODXL, POF1B, POFUT1, POGK, POLG, POLH, POLQ, POLR1B, POLR1H, POLR2B, POLR2C, POLR2H, POLR2J2, POLR3D, POLR3G, POLRMT, POMP, POP4, POP5, PORCN, POTEI, POU4F3, PPARD, PPARGC1A, PPARGC1B, PPDPF, PPEF2, PPFIA4, PPHLN1, PPIH, PPIP5K2, PPM1B, PPM1G, PPM1K, PPP1CA, PPP1R18, PPP1R2, PPP1R35, PPP1R9A, PPP6C, PPP6R2, PPWD1, PRDX2, PRKAB2, PRKACB, PRKAG1, PRKCA, PRKCE, PRKCQ, PRKCZ, PRKRIP1, PRMT2IP, PRMT3, PRORP, PRPS2, PRPSAP1, PRPSAP2, PRR15L, PRR3, PRR5, PRSS35, PRSS36, PRUNE2, PSAP, PSD2, PSG4, PSMA4, PSMB5, PSMB6, PSMC6, PSMF1, PSMG2, PTBP2, PTGER4, PTGES3L, PTPN23, PTPN3, PTPN4, PTPRA, PTPRCAP, PTPRE, PTPRH, PUS1, PVR, PXN, PYCR1, PYGB, QDPR, QKI, RAB13, RAB17, RAB19, RAB29, RAB2A, RAB33B, RAB38, RAB3B, RAB3D, RAB3GAP1, RAB4A, RABGEF1, RAC3, RAD51B, RAD51D, RALGPS1, RALY, RAP2B, RAPGEF3, RARB, RARRES2, RARS1, RARS2, RASA3, RASAL2, RASD1, RASD2, RASGEF1A, RASGRF1, RASIP1, RASL10A, RASSF5, RASSF7, RBAK, RBFA, RBM10, RBM18, RBM22, RBM34, RBM42, RBM4B, RBMS1, RBMS2, RDH16, RELCH, RELL1, RELT, REST, RETREG1, RETREG2, RETSAT, REXO4, RFWD3, RGP1, RGS10, RGS11, RGS9, RHBDD1, RHBDD3, RHOBTB2, RHOD, RIDA, RIMKLB, RIMS1, RIT1, RLIM, RMI1, RMI2, RNASE4, RND1, RNF126, RNF180, RNF185, RNF220, RNF223, RNF32, RNF34, RNFT1, RNFT2, RNH1, RNMT, ROR1, RPA1, RPGR, RPIA, RPL13A, RPL18, RPL22, RPL22L1, RPL28, RPL34, RPL36, RPL36A, RPL5, RPL7, RPLP2, RPN1, RPP30, RPP38, RPS18, RPS27L, RPS3, RPS3A, RPS6KA4, RPS6KA5, RPS8, RPS9, RPUSD1, RRAGB, RRBP1, RRM2, RRP12, RRP7A, RRS1, RSAD1, RSPH4A, RSPH6A, RTF2, RUFY2, RUFY3, RUSC2, RWDD1, S100A8, SACK1C, SAFB2, SALL2, SAMD1, SAMD10, SAMD12, SAMD14, SAMD9, SAMHD1, SAP30BP, SARDH, SATB2, SAV1, SBK1, SCARB1, SCFD2, SCGN, SCML2, SCPEP1, SCRN1, SDC1, SDF4, SDHAF1, SDHB, SDSL, SEC14L2, SEC22A, SEC24B, SEC31B, SEC61A2, SELENOH, SEMA3B, SEMA3F, SEPSECS, SEPTIN6, SEPTIN9, SERINC2, SERINC5, SERPINA3, SERPINA5, SERPINE2, SERPINH1, SERPINI1, SESN1, SESN2, SETBP1, SETD3, SETD4, SETD9, SETMAR, SETX, SF3A2, SF3B6, SFMBT2, SFXN1, SGCE, SGPP2, SGSM2, SH2B2, SH2D4B, SH3BP2, SH3BP5L, SH3GLB2, SH3PXD2B, SH3RF3, SH3YL1, SHISA2, SHLD1, SHOC2, SHROOM1, SHROOM3, SIGLEC1, SIGLEC5, SIL1, SIM2, SIPA1L2, SIRAL1, SIRAL2, SIRT1, SIRT3, SIRT4, SIX4, SIX5, SKA1, SLA2, SLAIN1, SLBP, SLC16A13, SLC16A5, SLC16A6, SLC20A2, SLC22A14, SLC23A1, SLC23A3, SLC24A1, SLC25A1, SLC25A14, SLC25A15, SLC25A23, SLC25A24, SLC25A29, SLC25A3, SLC25A39, SLC25A42, SLC25A46, SLC26A2, SLC26A7, SLC27A3, SLC2A10, SLC2A6, SLC2A9, SLC34A1, SLC35A5, SLC35B1, SLC35B2, SLC35E4, SLC39A14, SLC39A5, SLC39A6, SLC39A7, SLC39A8, SLC3A1, SLC43A1, SLC45A1, SLC46A1, SLC49A4, SLC4A3, SLC52A2, SLC5A8, SLC66A1, SLC67A1, SLC6A12, SLC7A2, SLC7A8, SLC9A5, SLC9A7, SLC9A8, SLC9B1, SLC9B2, SLFN5, SLITRK4, SLPI, SLX9, SMAD3, SMAD4, SMARCC1, SMARCC2, SMG5, SMG7, SMG9, SMIM13, SMKR1, SMOC2, SMPD1, SMPD3, SMPDL3A, SMS, SMTN, SMTNL2, SMU1, SMYD2, SMYD4, SMYD5, SNAP29, SND1, SNN, SNORC, SNRNP40, SNRPB, SNRPB2, SNRPD2, SNUPN, SNX1, SNX11, SNX19, SNX2, SNX22, SNX30, SNX8, SNX9, SOBP, SOCS2, SORCS2, SOWAHB, SOX13, SOX4, SOX6, SOX8, SP100, SP110, SP6, SPART, SPATA2, SPATA6, SPATA7, SPECC1, SPG11, SPG7, SPHK2, SPIN1, SPIN2B, SPNS3, SPPL3, SPSB2, SPTAN1, SQSTM1, SRA1, SRCAP, SREK1, SRP19, SRPK2, SRRM2, SSH1, SSH2, SSPN, SSR1, SSU72, ST3GAL1, ST7, ST8SIA5, STARD3, STARD3NL, STARD4, STARD8, STEEP1, STIL, STIMATE, STK10, STK11, STK17B, STK38, STK4, STKLD1, STMN1, STMP1, STON1, STX12, STX16, STX17, STX8, STXBP2, SUCLG2, SUGP2, SULT1A2, SUMF2, SUMO3, SUPT16H, SURF2, SURF4, SUV39H1, SUZ12, SVBP, SYAP1, SYCE2, SYNC, SYNE1, SYNM, SYT13, SYT7, SYTL4, SZT2, TACO1, TADA2A, TAF13, TAF2, TAMALIN, TAMM41, TANGO6, TAPBP, TAPBPL, TARBP2, TARP, TAT, TBATA, TBC1D1, TBC1D10A, TBC1D14, TBC1D20, TBC1D26, TBC1D2B, TBC1D7, TBX3, TCAF2, TCEANC2, TCF20, TCF4, TCFL5, TCHP, TCOF1, TCP10L, TDG, TEAD1, TEAD2, TECTA, TENT4A, TENT4B, TERT, TESK1, TESK2, TFAP2A, TFDP1, TFG, TFIP11, TFPI, TG, TGDS, TGFB2, TGFBI, TGFBRAP1, TGM2, TGM3, TH, THBD, THOC5, THPO, THRA, THUMPD3, TIA1, TIGD1, TIGD5, TIGD6, TIMELESS, TIMM17A, TIMM21, TIMM44, TLCD5, TLE6, TLR2, TM2D3, TM9SF1, TMA7, TMBIM1, TMCC3, TMED4, TMEM120A, TMEM123, TMEM126A, TMEM131, TMEM131L, TMEM132E, TMEM138, TMEM143, TMEM14B, TMEM150C, TMEM169, TMEM179, TMEM181, TMEM187, TMEM191B, TMEM205, TMEM216, TMEM222, TMEM232, TMEM245, TMEM25, TMEM253, TMEM259, TMEM260, TMEM268, TMEM272, TMEM35B, TMEM37, TMEM38A, TMEM41B, TMEM44, TMEM45B, TMEM47, TMEM51, TMEM52, TMEM53, TMEM54, TMEM59, TMEM63A, TMEM63C, TMEM67, TMEM68, TMEM8B, TMEM9, TMEM9B, TMOD2, TMOD4, TMPRSS11E, TMTC2, TNC, TNFAIP8, TNFSF13, TNFSF13B, TNIP1, TNK2, TNNC2, TNRC6A, TNS1, TOB1, TOGARAM2, TOLLIP, TOM1, TOM1L2, TOMM34, TONSL, TP53AIP1, TP53INP1, TPBG, TPPP, TPR, TPRKB, TPRN, TPST2, TPTEP2-CSNK1E, TPX2, TRAF2, TRAF3, TRAF5, TRAF7, TRAM1L1, TRAPPC12, TRAPPC13, TRAPPC2, TRERF1, TREX1, TRIB1, TRIL, TRIM2, TRIM28, TRIM29, TRIM36, TRIM38, TRIM44, TRIOBP, TRIP12, TRIP4, TRIT1, TRMT61B, TRPC4AP, TSACC, TSEN54, TSLIG1, TSLIG3C, TSN, TSPAN13, TSPAN6, TSPEAR, TSPO, TSPYL4, TSR1, TSR2, TSR3, TSSK6, TTC19, TTC21B, TTC23L, TTC27, TTC31, TTC38, TTC7B, TTC8, TTC9C, TTK, TTLL13, TTLL7, TTPA, TTYH1, TTYH2, TUBGCP3, TUFT1, TULP4, TUNAR, TUT4, TWF2, TXK, TXLNG, TXNDC9, TXNL1, TYMP, TYRO3, TYW2, U2AF1L4, U2AF2, UBA1, UBA52, UBALD1, UBAP2L, UBE2D3, UBE2E3, UBE2G1, UBE2J1, UBE2L3, UBE2V2, UBL3, UBOX5, UBQLN1, UBR4, UBR5, UBTD1, UBXN1, UCK2, UCN2, UCP2, UFC1, UFSP1, UGGT1, UGT1A6, UIMC1, ULBP1, ULK1, UMPS, UNC119, UNC45A, UPB1, UPF3A, UPP1, UQCC1, UQCRQ, URI1, UROD, USB1, USE1, USF1, USF3, USP11, USP14, USP15, USP16, USP18, USP2, USP22, USP3, USP32, USP34, USP37, USP45, USP5, USP8, UTP23, UTP3, UTP6, UVRAG, UXS1, VAC14, VASN, VEZF1, VGLL4, VHL, VIPAS39, VIPR1, VMA21, VMA22, VPS11, VPS26C, VPS33B, VPS36, VPS45, VPS4A, VPS72, VPS8, VSIG10L, VWA2, WARS1, WASHC1, WASHC5, WDCP, WDFY3, WDHD1, WDR11, WDR13, WDR17, WDR20, WDR4, WDR55, WDR70, WDR75, WDR83, WDR83OS, WFDC2, WHAMM, WNK1, WNT11, WNT6, WWC3, XKRX, XPNPEP1, XPNPEP3, XPOT, XTBD1, XXYLT1, YBX3, YEATS2, YES1, YIPF3, YPEL1, YTHDF2, ZBED11, ZBED5, ZBTB2, ZBTB24, ZBTB26, ZBTB49, ZBTB5, ZC3H10, ZC3H3, ZC3H4, ZCCHC9, ZCRB1, ZDHHC20, ZFAT, ZFC3H1, ZFHX3, ZFHX4, ZFP28, ZFP36L2, ZFYVE28, ZGLP1, ZHX1, ZHX2, ZHX3, ZIC2, ZKSCAN8, ZNF107, ZNF114, ZNF142, ZNF146, ZNF165, ZNF169, ZNF180, ZNF181, ZNF184, ZNF185, ZNF189, ZNF197, ZNF202, ZNF233, ZNF236, ZNF248, ZNF253, ZNF254, ZNF264, ZNF266, ZNF281, ZNF296, ZNF300, ZNF341, ZNF346, ZNF350, ZNF354B, ZNF404, ZNF418, ZNF429, ZNF451, ZNF468, ZNF470, ZNF480, ZNF490, ZNF497, ZNF506, ZNF514, ZNF548, ZNF550, ZNF557, ZNF559, ZNF561, ZNF57, ZNF592, ZNF595, ZNF605, ZNF616, ZNF621, ZNF641, ZNF649, ZNF658, ZNF664, ZNF675, ZNF687, ZNF689, ZNF691, ZNF713, ZNF718, ZNF761, ZNF768, ZNF77, ZNF773, ZNF776, ZNF777, ZNF783, ZNF784, ZNF785, ZNF799, ZNF823, ZNF829, ZNF83, ZNF830, ZNF839, ZNF862, ZNF865, ZNF879, ZNG1E, ZNHIT1, ZNRF1, ZP3, ZRANB1, ZSCAN16, ZSCAN21, ZSCAN32, ZXDB
Column: 44321_2024_88_MOESM7_ESM.xlsx-Sheet1-Unnamed_5

Genes (118): ARID3A, ATF1, ATF2, ATF3, BACH1, BATF, BCL11A, BHLHE40, CBX2, CEBPB, CEBPD, CEBPZ, CREB1, CTCF, CTCFL, CUX1, E2F1, E2F4, E2F6, EBF1, EGR1, ELF1, ELK1, ELK4, ESR1, ESRRA, ETS1, FLI1, FOS, FOSL1, FOSL2, FOXA1, FOXA2, FOXM1, FOXP2, GABPA, GATA1, GATA2, GATA3, GTF2B, HMGN3, HNF4A, HNF4G, HSF1, IKZF1, IRF1, IRF3, IRF4, JUN, JUND, KDM5B, MAFF, MAFK, MAX, MAZ, MBD4, MEF2A, MEF2C, MXI1, MYB, MYBL2, MYC, MYOD1, MYOG, NANOG, NFATC1, NFE2, NFIC, NFYA, NFYB, NR2C2, NR2F2, NR3C1, NRF1, PAX5, PBX3, POU2F2, PRDM1, RELA, REST, RFX5, RUNX3, RXRA, SETDB1, SIX5, SP1, SP2, SP4, SPI1, SREBF1, SREBF2, SRF, STAT1, STAT2, STAT3, STAT5A, TAL1, TBP, TCF12, TCF3, TCF7L2, TEAD4, TFAP2A, TFAP2C, THAP1, USF1, USF2, YY1, ZBTB33, ZBTB7A, ZEB1, ZKSCAN1, ZNF143, ZNF217, ZNF263, ZNF274, ZNF384, ZZZ3
Column: 44321_2024_88_MOESM8_ESM.xlsx-DTP_vs_CTL_Downregulated-TF; 44321_2024_88_MOESM8_ESM.xlsx-DTP_vs_control_Upregulated-TF; 44321_2024_88_MOESM8_ESM.xlsx-DTEP_vs_CTL_Downregulated-TF

Genes (119): ARID3A, ATF1, ATF2, ATF3, BACH1, BATF, BCL11A, BHLHE40, CBX2, CEBPB, CEBPD, CEBPZ, CREB1, CTCF, CTCFL, CUX1, E2F1, E2F4, E2F6, EBF1, EGR1, ELF1, ELK1, ELK4, ESR1, ESRRA, ETS1, FLI1, FOS, FOSL1, FOSL2, FOXA1, FOXA2, FOXM1, FOXP2, GABPA, GATA1, GATA2, GATA3, GTF2B, HMGN3, HNF4A, HNF4G, HSF1, IKZF1, IRF1, IRF3, IRF4, JUN, JUND, KDM5B, MAFF, MAFK, MAX, MAZ, MBD4, MEF2A, MEF2C, MXI1, MYB, MYBL2, MYC, MYOD1, MYOG, NANOG, NFATC1, NFE2, NFIC, NFYA, NFYB, NR2C2, NR2F2, NR3C1, NRF1, PAX5, PBX3, POU2F2, PRDM1, RELA, REST, RFX5, RUNX3, RXRA, SETDB1, SIX5, SP1, SP2, SP4, SPI1, SREBF1, SREBF2, SRF, STAT1, STAT2, STAT3, STAT5A, TAL1, TBP, TCF12, TCF3, TCF7L2, TEAD4, TF, TFAP2A, TFAP2C, THAP1, USF1, USF2, YY1, ZBTB33, ZBTB7A, ZEB1, ZKSCAN1, ZNF143, ZNF217, ZNF263, ZNF274, ZNF384, ZZZ3
Column: 44321_2024_88_MOESM8_ESM.xlsx-DTP_vs_CTL_Upregulated-Unnamed_4

Genes (106): AFF4, AR, BCL3, BRCA1, BRD4, CBFA2T2, CEBPB, CREBBP, EGR1, EGR2, ELK1, ELK4, EP300, ERG, ESR1, ETS1, ETV4, ETV5, EWSR1, EZH2, FLI1, FOXA1, FOXA2, FOXK2, FOXM1, FOXP3, GABPA, GFI1B, GLI2, HDAC3, HES2, HNF1B, HNRNPLL, IKZF1, IRF1, IRF3, KLF15, KLF5, MAFB, MAFK, MED1, MYC, MZF1, NFYA, NR3C1, NRF1, ORC1, PAF1, POLR2A, POU3F2, POU5F1, PPARG, PRDM14, RARA, RB1, RELA, RFX2, RFX5, RUNX1, RXRA, RXRG, SETDB1, SIX2, SKI, SMAD3, SMC1A, SMC3, SNAI2, SPDEF, SPI1, STAT3, SUPT5H, TAL1, TCF7L2, TEAD1, TRIM28, TSC22D4, TSHZ1, VDR, XRN2, ZBTB11, ZBTB16, ZBTB17, ZBTB35, ZBTB7B, ZEB1, ZFX, ZIC2, ZNF180, ZNF264, ZNF282, ZNF30, ZNF343, ZNF350, ZNF354A, ZNF44, ZNF488, ZNF558, ZNF671, ZNF682, ZNF711, ZNF736, ZNF75A, ZNF792, ZNF800, ZNF823
Column: 44321_2024_88_MOESM9_ESM.xlsx-chr12_89352501_89356801_hg38_tf-Unnamed_1

Paper: PMC11251193 (part 5 of 5)
